Paper: PMC3895194
Gene lists read by software from the paper's tables and supplementary files (Rummagene). Names were converted to human gene symbols, whatever the organism studied; row order is not kept.

Column: 401_2013_1196_MOESM2_ESM.docx-2-Epitope
Caption: Supplementary material 2 (DOCX 38 kb)
Genes (6): PROM1 CD44 CSPG4 EGFR PTPRC NCAM1
